Gene lists read by software from the paper's tables and supplementary files (Rummagene). Names were converted to human gene symbols, whatever the organism studied; row order is not kept.

Genes (167): PDK4 EFEMP1 DGAT2 TPD52 AURKA PCOLCE2 LPL TMTC1 MAMDC2 ADH1C DPT SEMA3G AOC3 MUC1 IGF1 CLDN3 JPT1 TGFBR3 CHRDL1 RSPO3 TK1 ADIPOQ MME CKS2 NTRK2 S100P UBE2C ID4 SDC1 APOD MAOA UHRF1 PCK1 GHR CDK1 CAVIN2 LRRC15 HLF GPR146 POSTN EHD2 LIPE GINS1 CD36 ADAMTS5 CIDEA NPR1 ADH1B LRRN4CL FXYD1 GALNT7 EDNRB ACVR1C TNMD SCARA5 ANLN TMEM100 VAV3 AKR1C1 DMD ZWINT PRC1 AKAP12 COL11A1 COL6A6 FIGN DCLK1 TIMP4 PLIN4 SLC16A7 CLU GYG2 CCN4 TOP2A ANK2 G0S2 PPP1R1A SLC4A4 THRSP PPP2R1B CDO1 MMP11 TYMS GNAL EPPK1 ITIH5 GJB2 H2BC5 ENPP2 ITGA7 MEOX2 MEOX1 RNF150 ATP1A2 GPAM DTL INHBA SRPX ITM2A ABCA8 RBP4 NEK2 CCDC69 TRARG1 SORBS1 FABP4 ZBTB16 ADIRF RBMS3 SQLE CRYAB MELK GPRC5A SYNPO2 BTNL9 GPD1 COX7A1 MYZAP FHL1 CCNB2 CDC20 CFD CENPF CD300LG SFRP1 PLAC9 TRPS1 CDKN1C IGFBP6 PID1 OGN CCNB1 CPED1 TF ECRG4 HBB PLIN1 RBP7 CA4 S100B AKR1C3 DENND1B ACACB PCLAF KLB ESRP1 LEP TMEM132C FMO2 GPC3 GNG11 NUSAP1 CAV1 LIFR LYVE1 COMP PARD6B CENPU SPP1 COL10A1 PPP1R14A CIDEC RRM2 APCDD1 EBF1 TNS1 BUB1B
Column: 41598_2025_98204_MOESM2_ESM.xlsx-Table_1_List_of_Common_DEGs-Table1_List_of_Common_DEGs_obtained_from_four_datasets_i_e_GSE10810_GSE42568_GSE65194_GSE45827

Genes (40): PRC1 AURKA ANLN LPL LEP BUB1B GINS1 TK1 TYMS TOP2A CDC20 CCNB2 PCLAF PLIN1 CIDEA CENPU PDK4 PLIN4 NUSAP1 FABP4 ZWINT CIDEC CKS2 CENPF MELK RRM2 UHRF1 CFD GPAM DTL CCNB1 LIPE DGAT2 CDK1 CD36 NEK2 ACACB PCK1 UBE2C ADIPOQ
Column: 41598_2025_98204_MOESM3_ESM.xlsx-Sheet1-Supplementary_Table_2_The_top_40_nodes_ranked_by_the_CytoNCA_and_CytoHubba_plug-in; 41598_2025_98204_MOESM3_ESM.xlsx-Sheet1-Unnamed_2; 41598_2025_98204_MOESM3_ESM.xlsx-Sheet1-Unnamed_4; 41598_2025_98204_MOESM3_ESM.xlsx-Sheet1-Unnamed_6; 41598_2025_98204_MOESM3_ESM.xlsx-Sheet1-Unnamed_8; and 3 more

Genes (29): LIPE ADIPOQ DGAT2 TOP2A NEK2 PCK1 UBE2C FABP4 CCNB2 CDK1 CIDEA TYMS CENPF BUB1B MELK ZWINT AURKA RRM2 LEP LPL ANLN CD36 PCLAF TK1 PLIN1 CCNB1 NUSAP1 CIDEC DTL
Column: 41598_2025_98204_MOESM4_ESM.xlsx-Sheet1-Supplementary_Table_3_Common_Genes_in_both_CytoNCA_and_CytoHubba_Plugins

Genes (26): LIPE CD36 RRM2 LEP PCLAF CCNB2 FABP4 NEK2 CDK1 BUB1B DTL MELK UBE2C CCNB1 TK1 TOP2A CENPF AURKA ADIPOQ DGAT2 LPL ANLN NUSAP1 TYMS ZWINT PLIN1
Column: 41598_2025_98204_MOESM4_ESM.xlsx-Sheet1-Unnamed_3; 41598_2025_98204_MOESM4_ESM.xlsx-Sheet1-Unnamed_5

Paper: PMC12518768
